Paper: PMC7074872
Gene lists read by software from the paper's tables and supplementary files (Rummagene). Names were converted to human gene symbols, whatever the organism studied; row order is not kept.

Column: microorganisms-08-00224.nxml--Genes
Caption: The primer pairs (**Table 1**)  Primer sequences used in the qRT-PCRTLR7TLR3RIG-IMDA5IFN-αIFN-γMxOASLGAPDH
Genes (6): GAPDH, IFIH1, OASL, RIGI, TLR3, TLR7
